Paper: PMC6346508
Source: Rummagene, which extracts columns of genes from supplementary tables. Genes are given as human symbols even where the study used another organism, and not in the table's order.

Column: 13148_2018_604_MOESM1_ESM.docx-0-Gene_name
Caption: have been identified by our group in a systematic literature review and reported previously [2**1**]  Table S1. 519 genes coding for proteins involved in pathways from oxidative stress to cancer. Table S2. Top 10 CpG sites with respect to associations with 8-isoprostane concentrations in the derivation set. Figure S1. Distributions of the methylation levels of the selected CpG sites across subsets. Figure S2. Scatter plots showing linear associations between DNA methylation at two selected CpG sites and 8-isoprostane levels (log-transformation) across subsets. (DOCX 744 kb)
Genes (513): ABL1, ABL2, ACP1, AHR, AKT1, AKT2, AKT3, ALK, ALOX12, ALOX12B, ALOX15, ALOX15B, ALOX5, ALOXE3, AOX1, APC, APEX1, ARNT, ARNT2, ATF1, ATF2, ATF3, ATF4, ATF5, ATF6, ATF6B, ATF7, ATM, AXIN1, AXL, BACH1, BAD, BATF, BAX, BCL2, BCL2A1, BLK, BMAL1, BRAF, BTRC, CA1, CA12, CA13, CA14, CA2, CA3, CA4, CA5A, CA6, CA7, CA9, CAT, CCND2, CCND3, CD209, CDC14A, CDC14B, CDC25A, CDC25B, CDC25C, CDC37, CDH1, CDKN1A, CDKN3, CES1, CES2, CES3, CES4A, CES5A, CFLAR, CHUK, CITED2, CRAT, CREB1, CREB3, CREB3L1, CREB3L2, CREB3L3, CREB3L4, CREB5, CREBBP, CSF1R, CSK, CTNNB1, CUL3, DDR1, DDR2, DNAJC12, DPP3, DUOX1, DUOX2, DUSP1, DUSP10, DUSP11, DUSP12, DUSP14, DUSP15, DUSP16, DUSP18, DUSP19, DUSP2, DUSP22, DUSP23, DUSP26, DUSP3, DUSP4, DUSP5, DUSP6, DUSP7, DUSP8, EGFR, EGLN1, EGLN2, EGLN3, EGR1, EIF2AK3, EIF4EBP1, ELF3, ENG, EP300, EPAS1, EPHA1, EPHA2, EPHA3, EPHA4, EPHA5, EPHA6, EPHA7, EPHA8, EPHB1, EPHB2, EPHB3, EPHB4, EPHB6, EPHX1, EPM2A, ERBB2, ERBB3, ERBB4, ESD, ETS1, EYA1, FAN1, FASLG, FER, FES, FGFR1, FGFR2, FGFR3, FGFR4, FGR, FLT1, FLT3, FLT4, FN1, FOS, FOSB, FOSL1, FOSL2, FOXO1, FOXO3, FRK, FTH1, FTL, FYN, GPX1, GPX2, GPX3, GPX4, GPX5, GPX6, GPX7, GSK3A, GSK3B, GSR, GSTA1, GSTA2, GSTA3, GSTA4, GSTA5, GSTK1, GSTM1, GSTM2, GSTM3, GSTM4, GSTM5, GSTO1, GSTO2, GSTP1, GSTT1, GSTT4, GSTZ1, HCK, HIF1A, HIF3A, HMOX1, HP, HPGDS, HRAS, HSP90AA1, HSP90AB1, HSPB1, ICAM1, IER3, IGF1R, IKBIP, IKBKB, IKBKE, INPP5D, INSR, IRAK2, IRAK3, ITK, JAK1, JAK2, JAK3, JDP2, JUN, JUNB, JUND, KDR, KEAP1, KIT, KRAS, KRT1, KSR1, KSR2, LCK, LMTK1, LMTK2, LMTK3, LTK, LYN, MADCAM1, MAF, MAFB, MAFF, MAFG, MAFK, MAP2K1, MAP2K2, MAP2K3, MAP2K4, MAP2K5, MAP2K6, MAP2K7, MAP3K1, MAP3K11, MAP3K14, MAP3K2, MAP3K3, MAP3K5, MAP3K7, MAP3K8, MAPK1, MAPK10, MAPK14, MAPK3, MAPK4, MAPK6, MAPK7, MAPK8, MAPK8IP1, MAPK9, MATK, MDM2, ME1, MERTK, MET, MGST1, MGST2, MGST3, MMP3, MMP9, MST1, MST1R, MTMR10, MTMR11, MTMR12, MTMR14, MTMR2, MTMR3, MTMR4, MTMR6, MTMR7, MTMR9, MTOR, MUC1, MUSK, MYB, MYC, NFAT5, NFATC1, NFATC2, NFATC3, NFATC4, NFE2L2, NOS1, NOS2, NOS3, NOX3, NOX4, NQO1, NQO2, NR3C1, NRAS, NRL, NTRK1, NTRK2, NTRK3, OGG1, OS9, P4HTM, PAK1, PALB2, PAX5, PAX8, PDGFRA, PDGFRB, PDK1, PEBP1, PGD, PHLPP1, PHLPP2, PIK3C2A, PIK3C2B, PIK3C2G, PIK3C3, PIK3CA, PIK3CB, PIK3CD, PIK3CG, PIK3R1, PIK3R2, PIK3R3, PIK3R4, PIK3R5, PIK3R6, PKLR, PKN1, PKN2, PKN3, PPARG, PPP2CA, PRDX1, PRDX2, PRDX3, PRDX5, PRDX6, PRKACA, PRKCA, PRKCB, PRKCD, PRKCE, PRKCG, PRKCH, PRKCI, PRKCQ, PRKCZ, PRKD1, PRKD2, PRKD3, PRKDC, PTEN, PTGS1, PTGS2, PTK2, PTK2B, PTK6, PTK7, PTP4A1, PTP4A2, PTP4A3, PTPDC1, PTPN1, PTPN11, PTPN12, PTPN13, PTPN14, PTPN18, PTPN2, PTPN21, PTPN22, PTPN23, PTPN3, PTPN4, PTPN5, PTPN6, PTPN7, PTPN9, PTPRA, PTPRB, PTPRC, PTPRD, PTPRE, PTPRF, PTPRG, PTPRH, PTPRJ, PTPRK, PTPRM, PTPRN, PTPRN2, PTPRO, PTPRQ, PTPRR, PTPRS, PTPRT, PTPRU, PTPRZ1, RAF1, RBX1, REL, RELA, RELB, RNGTT, ROR1, ROR2, RPS6KB1, RSPO1, RUNX1, RUNX2, RUNX3, RYK, SBF1, SBF2, SELE, SFN, SIRT1, SKP2, SMAD1, SMAD2, SMAD3, SMAD4, SMAD5, SMAD6, SMAD7, SMAD9, SOD1, SOD2, SOD3, SP1, SQSTM1, SRC, SRMS, SRXN1, SSH1, SSH2, SSH3, STAT1, STAT2, STAT3, STAT4, STAT5A, STAT5B, STYK1, STYX, STYXL1, SYK, TBK1, TEC, TEK, THEM4, TIE1, TNC, TNFAIP3, TNK1, TNK2, TNS1, TNS2, TPTE, TPTE2, TRAF1, TRAF2, TRAF6, TRIM23, TTF1, TXK, TXN, TXNRD1, TYK2, TYRO3, USF1, VCAM1, VHL, WNT1, WNT10A, WNT10B, WNT11, WNT16, WNT2, WNT2B, WNT3, WNT3A, WNT4, WNT5A, WNT5B, WNT6, WNT7A, WNT7B, WNT8A, WNT9A, WNT9B, XDH, YAP1, YES1, YWHAB, YWHAE, YWHAG, YWHAH, YWHAQ, YWHAZ, ZAP70

Column: 13148_2018_604_MOESM1_ESM.docx-1-Gene_name
Genes (10): ALOXE3, EPHA6, EPHA7, KSR1, MTOR, MYB, NTRK2, PPARG, PTPN5, SSH3
